Paper: PMC3429450 (part 3 of 3)
Source: Rummagene, which extracts columns of genes from supplementary tables. Genes are given as human symbols even where the study used another organism, and not in the table's order.

Column: pone.0044228.s006.xls-Table_S2H_Day18-Day00-Gene_Symbol
Genes (2335): AASS ABAT ABCA1 ABCE1 ABHD12B ABHD14A ABHD5 ABRACL ACBD6 ACKR3 ACOT13 ACOT9 ACSL4 ACTA1 ACTG2 ACVR1B ACVR2A ADAM12 ADAM33 ADAMTS1 ADAMTS18 ADAMTS3 ADAMTS9 ADGRA2 ADGRB3 ADGRG1 ADGRL3 ADGRL4 ADGRV1 ADK ADM ADSL ADSS2 AEN AFDN AFF3 AFF4 AFP AGAP4 AGFG1 AGO4 AGPAT3 AGPAT4 AGPAT5 AGPS AHNAK AIDA AIG1 AKAP1 AKAP7 AKAP9 AKIRIN1 AKR1D1 AKT3 ALDH1A1 ALDH1A3 ALDH1B1 ALDH5A1 ALDH6A1 ALDH7A1 ALG13 ALG2 ALG6 ALG9 ALKAL2 ALKBH8 ALMS1 AMD1 AMER2 AMIGO2 AMMECR1 AMPH ANAPC10 ANAPC16 ANGEL2 ANGPT1 ANGPT2 ANGPTL2 ANK2 ANKRD1 ANKRD36 ANKRD36B ANKRD37 ANKRD39 ANKRD6 ANKS1A ANKS1B ANLN ANOS1 ANTXR1 ANXA1 ANXA2 ANXA3 ANXA4 ANXA5 ANXA7 AP1S2 AP4S1 AP5M1 APBA2 APBB2 APCDD1 APOA1 APOA2 APOA4 APOB APOC3 APPBP2 APTX AQP1 AQP3 AREG ARF3 ARFGEF1 ARHGAP12 ARHGAP18 ARHGAP29 ARHGAP6 ARHGEF3 ARHGEF7 ARID1A ARID2 ARID5B ARIH2 ARK2C ARL5B ARL8B ARLN ARMC8 ARNT2 ARPC5L ARRDC3 ARSI ARX ASAP2 ASCC3 ASCL1 ASF1A ASNS ASS1 ASTN1 ASXL1 ASXL3 ATF7IP ATG10 ATG12 ATG5 ATL2 ATL3 ATOSA ATP2B1 ATP2B4 ATP5F1C ATP5MC1 ATP6V0E1 ATP6V1C1 ATP7A ATP7B ATP8B1 ATP9A AUNIP AURKA AUTS2 AZIN1 B3GALNT1 B3GNT2 B4GALT4 BAALC BACE1 BACH2 BAG2 BAMBI BAX BAZ2B BBIP1 BBS9 BCAT1 BCCIP BCHE BCKDHB BCL11B BCL2 BCL2L12 BCO2 BDNF BEND4 BEND5 BEND7 BHLHE40 BICD1 BID BLOC1S2 BLVRA BMAL2 BMI1 BMP5 BMPR1A BMPR1B BMPR2 BNC1 BNC2 BNIP3 BNIP3L BOC BOK BOLA3 BORA BORCS7 BPNT2 BPTF BRD10 BRIX1 BST2 BTD BTG1 BUB1 C12orf75 C14orf119 C14orf132 C16orf89 C1GALT1 C21orf91 C2orf68 C3orf38 C3orf70 C4orf46 C5orf24 CAAP1 CACYBP CADPS CADPS2 CALB1 CALCB CALD1 CAMK2N1 CAMTA1 CANX CAP1 CARD10 CARD16 CARD8 CARMIL1 CARNMT1 CASK CASP3 CASZ1 CAV1 CAV2 CBFA2T2 CBLB CBR4 CBS CBX4 CBX5 CCDC138 CCDC152 CCDC169 CCDC43 CCDC50 CCDC77 CCDC80 CCL26 CCN1 CCN2 CCNB1 CCNC CCND2 CCNG2 CCNYL1 CD24 CD2AP CD44 CD58 CD9 CD93 CDC123 CDC25A CDC37L1 CDC42 CDC42EP3 CDC42EP5 CDC50B CDC6 CDCA2 CDCA7L CDH10 CDH11 CDH12 CDH13 CDH6 CDK13 CDK19 CDK5R1 CDK6 CDK7 CDKN1A CDKN1B CDKN1C CDKN3 CDR2 CDS1 CDYL CEBPD CEBPG CEBPZ CELF3 CELF4 CELF5 CELSR2 CEMIP CENPN CENPU CENPW CEP290 CEP41 CEP43 CEP55 CEP68 CEP76 CEP85L CFAP300 CFAP95 CFLAR CGA CH25H CHAC2 CHCHD7 CHD2 CHD6 CHD7 CHD9 CHEK1 CHEK2 CHGB CHL1 CHML CHMP2B CHMP4C CHN1 CHN2 CHRNA3 CHST7 CHST9 CHUK CHURC1 CINP CIP2A CISD1 CISD2 CITED2 CKB CKS2 CLASP2 CLC CLCC1 CLDN10 CLDN6 CLEC11A CLIC4 CLIP4 CLK1 CLK4 CLMN CLN8 CLP1 CMBL CMC1 CMSS1 CNFN CNIH4 CNKSR3 CNMD CNN1 CNOT7 CNPY1 CNR1 CNTN2 CNTN4 COA1 COA4 COA7 COBL COBLL1 COCH COL12A1 COL13A1 COL15A1 COL1A1 COL1A2 COL21A1 COL27A1 COL2A1 COL3A1 COL4A2 COL4A5 COL4A6 COL5A1 COL6A1 COL6A2 COL6A3 COL8A2 COL9A3 COLEC12 COMMD3 COQ2 COQ3 CORO2A COTL1 COX11 COX14 COX17 CPED1 CPSF2 CPSF6 CPVL CRABP1 CRACD CREB3L2 CREBL2 CREM CRISPLD2 CRTC3 CRYZL1 CSAD CSRNP3 CSTF1 CSTPP1 CTDSPL CTH CTHRC1 CTNNA2 CTNND2 CTSB CTSC CTSV CUTC CUX1 CUX2 CUZD1 CXCL5 CXCL6 CXCR4 CXXC4 CYP1A1 CYP20A1 CYP26A1 CYP26B1 CYSTM1 DAAM1 DAB2 DACH1 DACT1 DACT3 DAZAP2 DBF4 DBI DBT DCAF13 DCAF7 DCHS1 DCLK1 DCLRE1C DCN DCP1A DCP2 DCPH1 DCTN3 DCUN1D5 DCX DDA1 DDAH1 DDAH2 DDB2 DDIAS DDIT4 DDIT4L DDR1 DDR2 DDX18 DDX20 DDX21 DDX3X DDX5 DDX59 DDX6 DEF8 DEGS1 DENND10 DENND1B DENR DEPDC1 DEPDC1B DEPDC7 DEPTOR DESI2 DHFR DIAPH2 DIAPH3 DIP2A DIPK1A DIRAS2 DISP1 DKC1 DKK1 DKK2 DLAT DLG1 DLGAP4 DLK1 DLL1 DLX2 DMD DMKN DMRTA2 DMXL2 DNA2 DNAAF4 DNAAF9 DNAH14 DNAJB6 DNAJC10 DNAJC19 DNAJC27 DNAJC8 DNAJC9 DNALI1 DNER DNMT3B DOCK5 DOK4 DONSON DPH3 DPH5 DPH6 DPP4 DPPA4 DPYSL3 DPYSL4 DPYSL5 DR1 DRAM1 DSC3 DSCC1 DSP DTL DTNA DTWD1 DTX4 DUSP14 DUSP23 DUSP4 DUSP5 DUT EAF2 EARS2 EBF1 EBF3 EBI3 EBNA1BP2 ECD EDIL3 EDN1 EDNRB EEF1A1 EEF1E1 EFCAB11 EFEMP2 EFHC1 EFNA5 EFNB2 EFNB3 EFR3A EFS EGFL6 EGLN1 EGLN3 EI24 EIF1AX EIF2AK4 EIF2S1 EIF4E EIF4E2 EIF4E3 ELAVL1 ELAVL3 ELL2 ELMOD1 ELMOD2 ELOC ELOVL2 ELOVL6 ELOVL7 EMB EMG1 EMX2 EN2 ENC1 ENOPH1 ENPP1 ENPP2 EOGT EOMES EPAS1 EPB41L4A EPB41L4B EPB41L5 EPCAM EPDR1 EPHA1 EPHA3 EPHA4 EPHB2 EPHX3 EPM2AIP1 EPSTI1 ERBB4 ERCC6L ERCC8 ERI1 ERICH5 ERVH48-1 ESRP1 ESRRG ESYT2 ETF1 EVL EXO1 EXOC2 EXOSC1 EXOSC2 EXOSC3 EXT1 F11R F2RL1 FABP1 FABP3 FABP5 FABP7 FAM110B FAM110C FAM124A FAM13C FAM161B FAM162B FAM168A FAM169A FAM199X FAM20A FAM89A FAR2 FARP1 FAS FASTKD1 FASTKD2 FASTKD3 FAT3 FAT4 FAXDC2 FBLN1 FBXL17 FBXL3 FBXO11 FBXO22 FBXO28 FBXW12 FDFT1 FDXR FERMT2 FEZ1 FEZF2 FGA FGB FGF18 FGF2 FGF9 FGFR1 FGFR2 FGG FHL2 FIBIN FILIP1L FIRRM FKBP1A FKBP9 FLRT2 FLRT3 FMN2 FMO1 FMOD FN1 FNBP1 FNDC3A FNDC5 FNIP2 FOSL2 FOXA3 FOXC1 FOXD1 FOXD3 FOXF1 FOXG1 FOXK1 FOXN3 FOXO1 FOXP2 FOXQ1 FRAT2 FREM1 FREM2 FRMD4A FRMD4B FRMD6 FRZB FSD1L FSTL1 FSTL5 FUT9 FXN FXYD6 FYB2 FYN FZD1 FZD10 FZD2 FZD3 FZD5 FZD7 G3BP1 G3BP2 GAB1 GABRA5 GABRB2 GABRB3 GABRP GAD1 GADD45A GADD45GIP1 GAL GALNT10 GALNT16 GALNT3 GALNT7 GARIN1B GART GAS1 GAS2 GATA3 GATA6 GATAD2B GBE1 GCH1 GCLC GCLM GCNT2 GCSH GDF15 GEMIN6 GFER GFM1 GHR GINS1 GKAP1 GLB1L3 GLDC GLI3 GLIPR1 GLMN GLRX3 GLS2 GLTP GMDS GMFB GMNN GNA14 GNAS GNB4 GNG2 GNG3 GNL3 GNPNAT1 GNPTAB GNS GOLGA8A GOLGA8B GOLPH3L GOLT1B GPATCH4 GPBP1L1 GPC3 GPC4 GPD2 GPM6A GPN3 GPR137C GPR143 GPR160 GPR161 GPR176 GPR19 GPR85 GPX7 GRAMD2B GRB14 GREB1 GREM1 GRIA2 GRIP1 GRK5 GRPEL1 GRTP1 GSKIP GSPT1 GSTA1 GSTA4 GSTM3 GTF2E1 GTF2F2 GTPBP4 GUCA1A GUCY1A1 GUCY1B1 GULP1 GYG1 H1-0 H1-10 H2AC6 H2AZ2 H2BC12 H2BC12L H2BC21 H2BC5 HACD1 HACL1 HAND1 HAPLN1 HAS2 HAS3 HAT1 HAUS2 HAUS6 HBS1L HCCS HCFC2 HDAC8 HEATR1 HEATR3 HECA HELLS HERC5 HES1 HES4 HES5 HES6 HESX1 HEXB HEY1 HEY2 HGF HGSNAT HIKESHI HIPK2 HK2 HLA-B HLA-C HMCN1 HMGCS2 HMMR HNMT HNRNPA0 HNRNPA2B1 HNRNPA3 HNRNPC HNRNPDL HNRNPR HOMER1 HOOK1 HOPX HOXA10 HOXA2 HOXA3 HOXA9 HOXB2 HOXB3 HOXB6 HOXB7 HOXB8 HOXC4 HOXC6 HOXD10 HP1BP3 HPRT1 HPS3 HS3ST1 HS3ST3B1 HSPA13 HSPA14 HSPA2 HSPA4 HSPA8 HSPA9 HSPD1 HSPE1 HTATIP2 HYCC1 HYLS1 ICA1 ICA1L ICAM3 ICMT ID4 IDE IDH3A IDO1 IER3 IFI16 IFIT1 IFIT5 IFT25 IFT81 IGDCC3 IGDCC4 IGFBP3 IGFBP5 IGFBP6 IGFBP7 IGFBPL1 IKBIP IKZF4 IL11RA IL1A IL1R1 IL6R IL6ST IMMP1L IMP3 IMP4 IMPA1 IMPA2 IMPACT INA INHBE INIP INMT INSIG2 INSM1 INTS11 INTS6 IP6K2 IPO11 IPO5 IQGAP1 IQGAP2 IRAK1BP1 IRF2BP2 IRX1 IRX3 IRX5 ISG15 ISL1 ISM1 ISOC2 ITGA8 ITGB1 ITGB5 ITGB6 ITGB8 ITM2A ITPR3 JADE1 JADE2 JAKMIP2 JAM2 JARID2 JAZF1 JCAD JPH1 JUN KANK4 KAT2B KAT6A KATNA1 KATNBL1 KBTBD11 KBTBD8 KCMF1 KCNC1 KCNG3 KCNK10 KCNN2 KCNS3 KCTD12 KCTD14 KCTD18 KDM3A KDM6A KIAA1549 KIF1B KIF23 KIFAP3 KLC1 KLHDC10 KLHDC7A KLHDC8B KLHL1 KLHL14 KLHL24 KLHL29 KLHL4 KLHL7 KLKB1 KMT2C KMT2E KMT5B KNOP1 KPNA5 KPNA6 KRT19 KRTCAP3 KYNU L1TD1 LACTB LACTB2 LAMA1 LAMB1 LAMP2 LAMP5 LAMTOR4 LAP3 LARP1B LARP4 LARP6 LBH LCK LEF1 LEFTY1 LGALS1 LGALS3 LGALS8 LGR5 LHX2 LHX9 LIFR LIN28A LIN7C LIPG LIPT1 LITAF LIX1 LIX1L LMCD1 LMO3 LNPEP LNPK LNX1 LONP2 LONRF2 LOXL1 LPAR1 LPIN1 LRAT LRCH2 LRCH3 LRFN5 LRIF1 LRP11 LRP1B LRP2 LRP4 LRPPRC LRR1 LRRC17 LRRC32 LRRC3B LRRC4C LRRFIP1 LRRN3 LRRN4 LRRTM2 LSM10 LSM12 LSM5 LSM8 LSR LTAP1 LTBP1 LTV1 LUM LY6K LYAR LYN LYPLA1 MAB21L1 MAB21L2 MACROH2A1 MAD2L2 MAF MAGED1 MAGEH1 MAGEL2 MAGI1 MAGT1 MAK16 MAL2 MALSU1 MALT1 MAMDC2 MAML3 MAN1A1 MAN2A1 MAP1B MAP1LC3B MAP2 MAP2K7 MAP3K2 MAP4 MAP4K4 MAP6 MAP7 MAPK1 MAPKAP1 MAPRE1 MAPT MARCKS MARVELD2 MARVELD3 MASTL MATCAP1 MATCAP2 MATN2 MATR3 MAU2 MBD2 MBD6 MBNL2 MBOAT1 MCAM MCFD2 MCL1 MCM10 MCM4 MCPH1 MCTP1 MCU MCUB MCUR1 MDH1 MDM2 MECOM MED14 MED20 MED21 MED25 MED7 MEGF10 MEGF9 MEIS1 MEIS2 MEST MET METTL13 METTL21A METTL23 METTL6 METTL8 MEX3B MFAP3L MFAP4 MFAP5 MFHAS1 MGP MGST1 MIB1 MICB MICU3 MIMS1 MINDY1 MIS18A MIX23 MKKS MKLN1 MKRN1 MLLT3 MMRN1 MN1 MNAT1 MND1 MOB1A MOCOS MORC4 MOSPD1 MOXD1 MPPED2 MPV17L2 MRAP2 MRC2 MREG MRGPRF MRPL11 MRPL13 MRPL15 MRPL18 MRPL21 MRPL30 MRPL32 MRPL34 MRPL35 MRPL36 MRPL42 MRPL44 MRPL50 MRPL52 MRPL58 MRPS10 MRPS12 MRPS15 MRPS16 MRPS21 MRPS23 MRPS28 MRPS30 MRS2 MRTO4 MSH2 MSI2 MSL1 MSRB2 MSX1 MSX2 MT1E MTAP MTCH2 MTF2 MTFR2 MTHFD1L MTHFD2 MTHFS MTMR2 MTMR9 MTSS1 MTTP MTURN MTUS1 MXD1 MXI1 MXRA5 MYCBP MYL12A MYL7 MYL9 MYRF MYT1 MZT2B N4BP2L2 NAA15 NAA25 NAA50 NAALAD2 NABP1 NACC2 NADK2 NAIP NANOG NANOS1 NAP1L2 NAP1L3 NAP1L5 NARS1 NAT1 NAV1 NAV2 NBEA NBN NBPF1 NBPF10 NCALD NCAM1 NCAN NCBP1 NCBP2 NCKAP5 NCOA1 NCOA6 NDC1 NDFIP2 NDN NDNF NDRG1 NDUFA9 NDUFAF4 NDUFAF6 NDUFAF7 NDUFAF8 NDUFS1 NDUFS8 NDUFV3 NEBL NECAB1 NECTIN3 NEDD4L NEDD9 NEFL NEFM NEGR1 NEO1 NETO1 NEUROD1 NEXMIF NF1 NFASC NFE2L3 NFIA NFYB NHERF1 NHLH1 NHLH2 NHLRC3 NHSL1 NIBAN1 NICOL1 NID2 NIF3L1 NIFK NIN NIP7 NLGN4X NLK NLN NLRP1 NLRP2 NMI NMRK2 NMU NNMT NOC3L NOG NOL11 NOL4L NOP10 NOP16 NOP56 NOPCHAP1 NOTCH1 NOTCH2 NOVA1 NPAS3 NPC2 NPFFR2 NPM1 NPNT NPPB NPY NQO1 NQO2 NR2F1 NR2F2 NR3C1 NR4A2 NRAS NRBF2 NRCAM NREP NRIP3 NRK NRN1 NRP1 NRXN1 NRXN3 NSD2 NSG2 NT5DC1 NT5E NTAN1 NTMT1 NTPCR NTRK2 NTS NUDCD1 NUDT1 NUDT15 NUDT21 NUDT5 NUFIP1 NUP155 NUP35 NUP37 NUP50 NUP58 NXT2 OAT OBSL1 OCIAD1 OCIAD2 OCLN ODF2 OGA OGFOD1 OGFRL1 OIP5 OLR1 ONECUT2 OPCML OPHN1 OPRK1 ORAI2 ORC1 ORC2 ORC3 ORC5 OSBPL10 OSGIN2 OSTF1 OSTM1 OTUD6B OXNAD1 OXR1 PAAF1 PABPC4L PABPN1 PAG1 PAICS PAK1 PAK1IP1 PAK3 PAK5 PALB2 PANK2 PANX1 PAPOLA PAPPA PAPSS2 PAQR5 PARM1 PARP6 PARPBP PATJ PAWR PAX3 PAX6 PBX3 PCBP2 PCDH17 PCDH19 PCDH20 PCDH7 PCDH8 PCDH9 PCIF1 PCM1 PCMT1 PCNX2 PCOLCE PCSK5 PDCD10 PDCD2 PDCD4 PDCD6 PDCL PDE10A PDE1A PDE4C PDE4DIP PDGFA PDGFC PDGFRA PDGFRL PDIK1L PDK3 PDK4 PDP1 PDSS1 PDZRN3 PDZRN4 PEG10 PELI1 PENK PER2 PERP PEX13 PFKFB3 PFKFB4 PFN1 PGAP1 PGF PGGT1B PGK1 PGM5 PHACTR3 PHAX PHB1 PHC1 PHC2 PHF10 PHF2 PHF20 PHF20L1 PHF21B PHF5A PHLDA1 PHLDA2 PHLDB2 PHOX2B PI4KA PIAS2 PIGK PIGT PIGW PIK3C2A PIK3C2B PIK3R1 PIM2 PINX1 PIP4P2 PIPOX PITPNC1 PITX1 PITX2 PKIA PKIB PKP2 PKP4 PLA2G12A PLA2G7 PLAAT1 PLAAT3 PLAAT5 PLAGL1 PLAT PLAU PLEKHA6 PLEKHG1 PLK2 PLOD2 PLPP1 PLPP2 PLPP3 PLPPR4 PLS1 PLSCR1 PLTP PLXDC2 PLXNA1 PLXNA2 PLXNC1 PMAIP1 PMP22 PNISR PNMA2 PNO1 POGLUT2 POGZ POLE2 POLK POLR1B POLR1D POLR1F POLR3G POLR3K PON2 POP5 POP7 POPDC3 POSTN POTEM POU3F2 POU4F2 POU5F1B PPA2 PPAT PPFIA2 PPIH PPM1B PPM1H PPP1R14A PPP1R2 PPP1R3C PPP2R1B PPP2R2B PPP2R5C PPP4R4 PPP6C PPP6R2 PPP6R3 PRCD PRDX1 PRDX2 PRDX4 PRELID1 PRIM1 PRIM2 PRKAG2 PRKAR2B PRKCI PRKCQ PRKD1 PRMT3 PRMT6 PRNP PROCR PRORP PROS1 PRPS1 PRR11 PRRT2 PRRX1 PRSS16 PRSS23 PRSS35 PSAT1 PSD3 PSMA2 PSMA5 PSMB10 PSMB2 PSMB8 PSMD12 PSMD5 PSME3 PSME4 PSMG3 PSMG4 PSPH PTAR1 PTBP3 PTCD2 PTCH1 PTGIS PTGR3 PTN PTPMT1 PTPN13 PTPN2 PTPRD PTPRN2 PTPRO PTPRS PTRH2 PTX3 PURB PUS7 PWP1 PXK PYCARD PYGL QKI QNG1 QRSL1 RAB10 RAB11FIP3 RAB13 RAB18 RAB31 RAB33A RAB3B RAB3IP RAB5IF RAB8B RAB9A RABGAP1L RAD1 RAD18 RAD51 RAD54B RAI1 RALA RALGDS RALYL RAMP1 RAP2B RARRES2 RASEF RASGEF1A RASGRF2 RASGRP2 RASL11B RBBP6 RBBP8 RBFOX1 RBIS RBM15 RBMS3 RBP2 RBP4 RBP7 RBPMS RCOR3 RECK RECQL REEP1 REEP5 RELN REN RERE RERG REV3L REXO2 RFC3 RFK RFTN2 RFWD3 RFX4 RGCC RGS1 RGS10 RGS13 RGS4 RGS5 RHOBTB3 RHOU RIF1 RIMKLB RIN2 RIOK3 RIPOR2 RIPOR3 RIT1 RLIG1 RMDN1 RNASE4 RNASEH1 RNF125 RNF138 RNF14 RNF141 RNF144A RNF144B ROBO1 ROBO2 ROBO3 ROR1 RPA3 RPAIN RPE RPF2 RPL23 RPL31 RPL35A RPL39L RPP30 RPP40 RPRM RPS20 RPS24 RPS27L RPS6KC1 RRAS2 RRM2B RRP15 RRP36 RRS1 RSBN1 RSPO2 RSPO3 RSRP1 RSU1 RTCA RTN1 RTN4IP1 RUFY3 RUNDC3B RUNX1T1 RUVBL1 S100A4 S1PR3 SACK1D SAMD5 SAMHD1 SAMM50 SAMTOR SAP30L SAR1A SAR1B SARAF SATB1 SAXO6 SBF2 SBK1 SBNO1 SCAF11 SCAPER SCD5 SCGB3A2 SCML1 SCN3A SCN3B SCNN1A SCO1 SCUBE3 SDAD1 SDC2 SDHB SDK1 SDK2 SEH1L SELENBP1 SELENOI SELENOM SELENOP SEMA5A SEMA6A SEMA6D SENP7 SENP8 SEPHS1 SERBP1 SERF1A SERP1 SERPINA1 SERPINE1 SERPINF1 SERPING1 SERPINI1 SERTAD2 SESN1 SETBP1 SETD1B SETD9 SFPQ SFT2D1 SFXN1 SGK1 SH2B3 SH3PXD2A SHC1 SHFL SHLD2 SHOX2 SHQ1 SIK2 SIPA1L2 SIRAL1 SIRAL2 SIRT1 SIX1 SKIDA1 SKP2 SLC16A1 SLC16A10 SLC16A14 SLC16A3 SLC17A6 SLC1A1 SLC1A2 SLC1A3 SLC22A3 SLC22A5 SLC25A13 SLC25A17 SLC25A27 SLC25A30 SLC25A46 SLC27A2 SLC2A10 SLC30A9 SLC31A1 SLC35E1 SLC35E2B SLC38A6 SLC38A9 SLC39A10 SLC39A14 SLC39A2 SLC39A8 SLC3A1 SLC40A1 SLC44A1 SLC44A5 SLC4A5 SLC4A7 SLC5A3 SLC66A3 SLC6A13 SLC6A16 SLC71A2 SLC7A11 SLC7A3 SLC7A7 SLCO3A1 SLCO4C1 SLF2 SLFN5 SLIRP SLIT1 SLIT2 SLIT3 SLITRK4 SLITRK6 SLN SMAD3 SMAD5 SMAD9 SMARCC2 SMARCD3 SMC6 SMCO4 SMIM3 SMOC2 SMPDL3A SMPDL3B SMS SMTNL2 SNAI2 SNAP25 SNAP91 SNRPA1 SNRPN SNX5 SNX7 SOBP SOCS2 SOCS6 SOD2 SORBS2 SORCS1 SOX1 SOX11 SOX6 SOX9 SP8 SPAG9 SPARC SPARCL1 SPC25 SPCS3 SPEN SPG7 SPINK1 SPINT2 SPOCK3 SPON1 SPP1 SPSB2 SPTLC2 SPTSSA SQLE SQSTM1 SRD5A3 SRFBP1 SRGAP3 SRRD SRRM2 SRRM4 SRSF10 SS18L2 SSBP2 SSR3 SST ST18 ST6GAL2 ST6GALNAC3 ST8SIA1 ST8SIA2 ST8SIA4 STAC STAMBPL1 STAT1 STEAP1 STEAP2 STEAP3 STEEP1 STK17A STMN2 STMN4 STON1 STOX2 STX3 STX6 STYX SULF1 SUPT7L SWAP70 SYBU SYNCRIP SYNE1 SYNJ1 SYNJ2BP SYNPO2 SYPL1 SYT11 SYT17 SYT4 SYTL2 TAC3 TACSTD2 TAF12 TAF15 TAF4B TAF9 TAF9B TAGLN TAGLN2 TAGLN3 TAOK1 TAPT1 TARS1 TASOR TBC1D7 TBC1D9 TBCE TBX3 TCAF1 TCEA1 TCEAL1 TCF12 TCF21 TDO2 TDRKH TDRP TEAD4 TEFM TENM2 TENM4 TENT2 TENT5A TENT5B TENT5C TERF1 TERF2IP TES TET2 TET3 TEX14 TFAM TFAP2A TFAP2B TFAP2C TFB1M TFB2M TFDP2 TFPI TFRC TGFBI TGFBR1 TGFBR3 TGIF1 THAP1 THAP2 THBD THSD7A THUMPD3 THY1 THYN1 TIGAR TIMCC TIMM10 TIMM21 TIMM8A TIMM8B TIMP4 TIPIN TJP2 TKT TKTL1 TLCD1 TM2D2 TM4SF1 TM4SF18 TM7SF3 TMA16 TMED5 TMEFF2 TMEM100 TMEM126B TMEM131 TMEM132B TMEM132C TMEM138 TMEM163 TMEM167A TMEM169 TMEM170A TMEM170B TMEM177 TMEM263 TMEM267 TMEM33 TMEM35A TMEM40 TMEM45A TMEM47 TMEM64 TMEM68 TMEM88 TMEM97 TMEM98 TMOD2 TMTC2 TMTC3 TMX1 TMX4 TNFAIP3 TNFAIP6 TNFRSF10A TNFRSF12A TNFRSF19 TNFRSF21 TNFSF9 TNNI3 TNNT1 TNRC18 TNRC6C TNS1 TOM1L1 TOMM5 TOMM70 TOPORS TOX3 TP53RK TPBG TPD52 TPM1 TPM2 TPM3 TPM4 TPMT TPST1 TPST2 TRA2A TRIAP1 TRIB1 TRIM22 TRIM33 TRIM4 TRIM59 TRIML2 TRIP13 TRMT10C TRMT5 TRNAU1AP TRNP1 TRNT1 TRO TRPC4 TRPS1 TSC22D1 TSHZ1 TSLIG1 TSLIG2 TSLIG3A TSN TSPAN18 TSPAN2 TSR1 TTC1 TTC28 TTC3 TTF2 TTR TTYH1 TTYH2 TUBA1A TUBB6 TUSC2 TXLNG TXN TXNDC17 TXNDC9 TXNRD1 TYRP1 TYW2 TYW5 UBE2D1 UBE2D3 UBE2F UBE2G1 UBE2T UBE3B UBE3D UBQLN4 UBR3 UBR5 UBXN2A UBXN8 UCHL1 UCHL3 UCHL5 UFM1 UGCG UGGT2 UGP2 UGT8 ULK2 UMPS UNC5C UNC5D UNK UPP1 USO1 USP11 USP28 USP30 USP32 USP34 USP44 USP46 USP53 USP9X UTP14A UTP15 UTP18 UTP25 UXS1 VAMP3 VAMP4 VASH2 VASP VCAM1 VCL VEGFA VEGFC VEGFD VGLL3 VOPP1 VPS13C VPS37A VRK1 VRTN VSNL1 VTA1 VTCN1 WAPL WASHC5 WDHD1 WDR1 WDR12 WDR13 WDR17 WDR33 WDR43 WDR53 WDR5B WDR75 WDR89 WIPF1 WIPI1 WLS WNT2 WNT3 WNT5A WNT5B WSB1 WWC2 WWP1 WWTR1 XPO1 XPO4 XPR1 XRCC2 XRN1 XTBD1 YAP1 YBX3 YKT6 YPEL1 ZBTB18 ZBTB20 ZBTB3 ZC3H7B ZC3HAV1L ZCCHC10 ZCCHC14 ZCCHC17 ZDHHC11 ZDHHC2 ZEB1 ZEB2 ZFHX3 ZFHX4 ZFP36L1 ZFP42 ZFPM2 ZHX1 ZIC1 ZIK1 ZKSCAN1 ZMAT1 ZMAT3 ZMIZ1 ZMPSTE24 ZNF101 ZNF107 ZNF114 ZNF117 ZNF134 ZNF160 ZNF165 ZNF207 ZNF239 ZNF25 ZNF256 ZNF267 ZNF280B ZNF292 ZNF347 ZNF35 ZNF362 ZNF395 ZNF398 ZNF436 ZNF468 ZNF503 ZNF514 ZNF516 ZNF521 ZNF529 ZNF544 ZNF551 ZNF561 ZNF57 ZNF611 ZNF616 ZNF638 ZNF641 ZNF654 ZNF664 ZNF670 ZNF703 ZNF709 ZNF711 ZNF721 ZNF738 ZNF765 ZNF766 ZNF785 ZNF814 ZNF84 ZNF850 ZNF862 ZNF91 ZNRD2 ZNRF2 ZPR1 ZSCAN18 ZSWIM5 ZSWIM6 ZWILCH

Column: pone.0044228.s012.xls-Table_S8-Unnamed_3
Caption: thalidomide (10 µM) revealed 6 down-regulated protein spots at p≤0.01 and fold change ≥±1.3 (**Table S8**)  The 6 regulated protein spots, identified from 2DE using mass spectrometry, for thalidomide treatment. (XLS)  Click here for additional data file
Genes (6): ANXA5 CTSD DDAH2 GSTP1 RANBP1 RPRD1B

Column: pone.0044228.s005.doc-0-Gene_Symbol
Caption: primer using the Applied Biosystems 7500 FAST cycler. The primer sequences are listed in **Table S1**  Primer sequences used for real time PCR analysis. (DOC)  Click here for additional data file
Genes (16): ADAMTS1 BMP4 DDAH2 GATA4 GATA6 GSTA1 GSTA2 GSTA3 HAND1 HOXA10 HOXA9 HOXB8 NKX2-5 NUP98 RANBP1 TNNT2

Column: pone.0044228.s007.xls-Table_S3B_Thalidomide_0_01μM-Gene_Symbol
Caption: between ESCs after a 14-day differentiation in microarray analysis showed 5035 differentially expressed transcripts (**Table S3A**)  A to F) The T-statistics output for dose-response analysis. G) The F-statistics output for the dose-response analysis.(XLS)  Click here for additional data file
Genes (5): COL1A1 COL6A3 SCN2A SPOCK3 SRGN

Column: pone.0044228.s007.xls-Table_S3C_Thalidomide_0_1μM-Gene_Symbol
Genes (10): ABO AKR1D1 AQP4 CNTN2 HES5 IGFBPL1 IRX1 MAP1B PGD PKIB

Column: pone.0044228.s007.xls-Table_S3D_Thalidomide_1μM-Gene_Symbol
Genes (115): ABO AFP AKAP14 ANXA3 APOA1 APOA2 APOA4 APOB APOC1 APOC3 APOE AQP1 ATP7B C2orf80 CD99 CDC20B CDH1 CFAP126 CHL1 COBLL1 COL12A1 COL18A1 COL1A1 COL21A1 COL5A1 COL6A1 COL6A3 COTL1 DCN DSG2 DSP DYNLRB2 EPAS1 EPCAM EPYC F11R F2RL1 FABP1 FAM81B FBLN1 FGA FGB FGG FN1 FRZB FST FZD2 GATA6 GPR85 GRAMD2B GSTA1 H1-10 HADHA HAND1 HAPLN1 HBE1 HGF HOXA9 HS3ST3B1 HSPA13 HTR2C IGFBP3 IGFBP7 KRT19 KRT8 LGALS3 LIN28A MDK MED25 MGAT4C MNS1 NHERF1 NID1 NID2 NPNT PERP PITX2 PKP2 PODXL PPBP PTOV1 RAC1 RBP2 RBP4 RBPMS REN RGS13 RGS4 RSPH4A RSPO2 RUNX2 S100A10 SALL1 SCN2A SELENOP SERPINA1 SERPINB9 SLC16A3 SLC17A8 SLC2A3 SLC39A12 SLC40A1 SLN SMARCA4 SPARCL1 SPINK1 SPMIP6 SPOCK3 SRGN TFPI TGFBR3 THBD TMEM88 VEGFD ZFP42

Column: pone.0044228.s007.xls-Table_S3E_Thalidomide_10μM-Gene_Symbol
Genes (176): ABO ADAMTS1 AFP AKAP13 AKAP14 ANKRD11 APOA1 APOA2 APOA4 APOB APOC1 APOC3 APOE AQP1 ARHGAP29 ATP2B1 BAMBI BNC1 BST2 C2orf80 CARTPT CDC20B CDH1 CDK6 CFAP126 COBLL1 COL12A1 COL21A1 COL5A2 COL6A1 COL6A3 CSRNP3 DACH1 DDX17 DEPDC1 DSC2 DSG2 DSP DUSP6 EDNRA EFNB2 EPCAM EPYC ERBB3 ETS1 EZR F11R F2RL1 FABP1 FBXW2 FGA FGB FGG FLRT2 FN1 FOLR1 FREM2 FRZB FST FZD2 FZD7 GALNT7 GATA6 GLIPR1 GOLIM4 GPC3 GRAMD2B GREB1 HAND1 HAPLN1 HAS2 HBE1 HECTD1 HGF HK2 HOXA10 HOXA9 HS3ST1 HS3ST3B1 HTR2C IGDCC3 IGF1R IGFBP3 IGFBP7 IL13RA2 ISL1 ITGA9 ITPR2 KCNN2 KCTD12 KMT2A KPNB1 KRIT1 KRT19 LAMB1 LEF1 LIN28A LIX1 MAP1B MCOLN3 MED25 MORF4L2 MYH10 NASP NES NHERF1 NID1 NID2 NIPBL NPNT NRP1 PCP4 PCSK5 PCYOX1 PDK1 PHACTR2 PITX2 PKP2 PKP4 PLAGL1 PLP1 PODXL PPBP PRTG PTCH1 RAC1 RAD21 RBM15 RBM25 RBP4 RESF1 RGS13 RSPO2 RSRP1 S100A10 SALL1 SALL4 SCN2A SEC14L1 SELENOP SERPINA1 SERPINB9 SFXN1 SLC16A3 SLC2A1 SLC2A3 SLC35E2B SLC39A12 SLC40A1 SLN SMARCA4 SON SOX6 SP8 SPOCK3 SPP1 SRRM2 TAC1 TAF15 TBC1D4 TBX3 TCF4 TFPI TFPI2 TGFBR3 THBD TMT1A TNC TRA2A TSPAN8 VEGFA VEGFD WNK1 ZFP42 ZMYM2 ZNF207

Column: pone.0044228.s007.xls-Table_S3F_Thalidomide_70μM-Gene_Symbol
Genes (712): AAK1 AASS ABCG1 ABO ACKR3 ADAM12 ADAMTS18 ADAMTS9 ADD3 ADM AFF1 AFP AGO2 AGPAT5 AJUBA AKAP13 AKAP14 AKR1C1 ALDH1L2 ALDH6A1 ALDOA ALKAL2 ANGPT1 ANKRD11 ANKRD36 ANKRD37 ANLN ANTXR1 ANXA1 APOA1 APOA2 APOA4 APOB APOC1 APOC3 APPL1 AQP1 AQP3 ARGLU1 ARHGAP29 ARHGAP42 ARHGAP5 ARID2 ARK2C ARL4A ARL4C ARLN ASNS ASPM ASS1 ATAD2 ATF5 ATF7IP ATP1A2 ATP2B1 ATP7B ATRX AXIN2 BAALC BAG2 BCAP29 BCL11A BCL11B BCLAF1 BHLHE40 BLM BMPR1B BNC1 BNIP3 BOD1L1 BRINP3 BRWD1 BST2 BUB1 BUB1B BUB3 C2orf80 C5orf24 CA2 CACHD1 CACNA2D3 CALB1 CALD1 CAPSL CARTPT CASZ1 CBX5 CCDC88A CCL2 CCNB1 CCNB2 CCND1 CCNE2 CDC20B CDC25A CDC42 CDC42BPA CDCA3 CDCA7 CDH1 CDH19 CDK6 CELF5 CENPE CENPF CENPN CENPU CEP290 CEP55 CFAP126 CFAP70 CFAP95 CFAP96 CHD1 CHEK1 CIMAP3 CIP2A CKAP2 CLDN11 CLYBL CNTN1 COA1 COBLL1 COL11A1 COL12A1 COL14A1 COL15A1 COL21A1 COL3A1 COL4A1 COL5A1 COL6A3 CREB1 CRH CRISPLD2 CSRNP3 CTSC CYB5A CYP51A1 CYYR1 DACH1 DBF4 DCBLD2 DCN DCT DDIT4 DDX17 DEK DENND11 DEPDC1 DEPDC1B DERA DHCR24 DHFR DICER1 DLG1 DLGAP5 DLK1 DLX1 DLX2 DNA2 DNAJB14 DNAJC15 DNAJC9 DOK5 DPCD DPH6 DPYD DSC2 DSC3 DSCC1 DSG2 DSP DTL DTNA DUSP4 DYNLRB2 E2F7 E2F8 EBF1 ECT2 EDNRA EFNB2 EGR1 EIF4G3 ELOVL2 ELOVL6 EMX2 ENO1 ENO2 EPAS1 EPCAM EPHA4 EPRS1 ERAP1 ERBIN ESCO2 EXT1 EZR F2RL1 FABP1 FABP7 FAM107B FAM120A FAM161A FAM162A FAM169A FAM81B FANCD2 FANCI FBXO5 FDFT1 FEN1 FGA FGB FGF11 FGFBP3 FGFR2 FGG FIBIN FKBP11 FLRT2 FMO1 FN1 FOLR1 FREM2 FRMD4B FRMD6 FRZB FST FZD10 G3BP1 GABBR2 GABRB3 GABRG2 GAD1 GALNT1 GALNT7 GAS2L3 GATA6 GBE1 GBP1 GINS1 GINS2 GINS3 GJC1 GLG1 GLUD2 GMNN GNAO1 GNAS GOLIM4 GPAM GPATCH8 GPC3 GPR155 GRAMD2B GREM1 GRIA4 GTSE1 H4C3 HAND1 HAPLN1 HAS2 HAUS6 HCFC2 HECTD1 HELLS HERPUD1 HES5 HEY2 HGF HILPDA HK1 HK2 HMGCR HMGCS1 HMGN5 HMMR HNRNPH1 HOATZ HOXA10 HOXA5 HOXA7 HOXA9 HOXB3 HOXB6 HOXB7 HOXB8 HOXB9 HOXC6 HOXC9 HOXD4 HS3ST3B1 HSP90AA1 HSP90AB1 HSP90B1 HSPD1 HSPH1 HTR2C IDH1 IFI44L IFITM1 IGF1R IGF2BP3 IGFBP2 IGFBP3 IGFBP5 IL13RA2 IL6ST ILF3 INO80D INSIG1 INSIG2 IPO5 IQGAP1 IRX3 ISOC1 ITGA4 ITPR2 JAG1 JMJD1C KCNJ12 KCNN2 KCTD12 KDM3A KDM5A KIF11 KIF14 KIF15 KIF18A KIF18B KIF20A KIF23 KIF2C KISS1R KITLG KLF12 KMT2A KNL1 KNOP1 KNTC1 KPNA3 KPNB1 KRAS KRT18 KRT19 KTN1 L1CAM LAMA1 LAMP5 LDHA LEF1 LEMD1 LGR5 LIFR LIMS1 LIPG LIX1 LNPEP LOX LRIG1 LUM LUZP1 LYAR LYPLA1 MAD2L1 MAFF MAGEL2 MAGOHB MAN1A1 MAP1B MAP4 MAPT MARCKS MASTL MATN2 MATR3 MBTD1 MCAM MCM10 MCM4 MCM6 MCM8 MCOLN3 MELK MGP MGST1 MIS18BP1 MITF MKI67 MME MOB1A MORF4L2 MPDZ MPPED2 MSMO1 MTHFD1 MYBPC1 MYC MYH10 NAA15 NAA50 NAALAD2 NASP NBN NCAPG NCKAP5 NCOA3 NDC80 NDRG4 NDUFS1 NECTIN3 NEK1 NEK2 NES NFIB NHERF1 NID2 NIPBL NKTR NMU NPEPPS NPNT NR4A2 NRIP1 NRN1 NTN4 NTRK2 NUCKS1 NUF2 NUP160 NUP98 NUSAP1 NXPH2 OIP5 OLFML3 OLIG3 OMG OPCML P4HA1 P4HA2 PABIR2 PALS1 PARD3 PARPBP PBK PCDH8 PCNA PCSK1 PCSK1N PCSK5 PDE1A PDE1C PDE4DIP PDK1 PDLIM5 PDPN PFKFB3 PFKP PGK1 PGM5 PHACTR2 PHLDB2 PITX2 PKM PKP2 PKP4 PLA2G2A PLAGL1 PLAT PLK4 PLPBP PLSCR1 PNRC2 PODXL POLE2 POSTN PPBP PPP1R9A PPP2R2B PRIM2 PRKCB PRKD3 PRKDC PRND PROM1 PRP4K PRPF40A PRPF6 PRSS35 PRTG PSD3 PSIP1 PTCH1 PTN QSER1 RAB12 RAB23 RAB40B RAD21 RAD51AP1 RAP2A RAPGEF4 RASGRF2 RBBP4 RBBP8 RBIS RBL1 RBM25 RBP2 RBP4 RELN REN RESF1 RFC3 RFC4 RFX4 RGCC RGS13 RGS5 RHOBTB3 RHOJ RHPN2 RIF1 RIMS3 RIOX2 RIPPLY3 RNASEH2A ROR1 RORA RPA1 RRM1 RRM2 RSF1 RSPH9 RSRC1 RTKN2 RUNDC3B RYBP S100B SC5D SCAMP1 SCD SCG2 SCML1 SCN2A SCRG1 SEC14L1 SEC63 SEL1L SELENOP SEMA6A SERBP1 SERPINA1 SERPINB9 SERPINF1 SF3B1 SFRP1 SFXN1 SGCD SGIP1 SGMS1 SINHCAF SIPA1L2 SKP2 SLC16A1 SLC16A3 SLC17A6 SLC20A1 SLC25A13 SLC2A3 SLC32A1 SLC35E2B SLC39A8 SLC40A1 SLC7A7 SLITRK6 SMAD5 SMC1A SMC4 SMC5 SMIM11 SMPDL3A SNAP25 SOAT1 SON SOX1 SOX6 SPAG5 SPAG6 SPAG9 SPARC SPATA18 SPC25 SPCS3 SPDL1 SPIN1 SPMIP6 SPON1 SPP1 SQLE SREK1 SRGAP2 SRGAP2C SRGN SRRM2 SRSF6 SRSF7 SSR1 SST STAG2 STC1 STC2 STIL STK4 SVOP SYNCRIP SYNGR3 SYT4 TAC1 TAF15 TAF9B TBC1D1 TBC1D4 TBL1XR1 TBX3 TCF4 TCF7L2 TDO2 TENT2 TERF1 TGFBR3 TGIF2 THBD THRAP3 TIA1 TIMELESS TJP1 TJP2 TMED2 TMEM106B TMEM123 TMEM132C TMEM47 TMEM97 TMEM98 TMF1 TMT1A TNC TNFRSF19 TNPO1 TNRC6B TOP1 TOP2A TPI1 TPR TPX2 TRIM33 TRIO TRPC4 TSHZ1 TSPAN7 TTC3 TTK TTR TYRP1 UBE2H UBE2J1 UBE2W UBN1 UFL1 UFM1 UHRF1 UNC5B USP1 USP33 UTRN VEGFA VEGFD VRK2 WASF2 WASHC4 WASL WDHD1 WDR5B WIPF1 WNK1 XPO7 YAP1 YPEL4 ZBBX ZBTB38 ZC3HAV1 ZDBF2 ZEB1 ZFP42 ZFP91 ZFPM2 ZIC1 ZMYM2 ZNF124 ZNF148 ZNF207 ZNF22 ZNF367 ZNF567 ZNF587 ZNF678 ZNF83 ZNRF3 ZWINT
